Paper: PMC11445705
Source: Rummagene, which extracts columns of genes from supplementary tables. Genes are given as human symbols even where the study used another organism, and not in the table's order.

Column: main.nxml-Table_2-CircRNA
Genes (14): FGFR1, HIPK3, CENPF, HMGB2, IGF2BP3, NDUFB2, HSP90AA1, METTL15, CHST15, CPA4, CRIM1, PTK2, CELF1, FOXK2
